Paper: PMC11670933
Gene lists read by software from the paper's tables and supplementary files (Rummagene). Names were converted to human gene symbols, whatever the organism studied; row order is not kept.

Column: pgen.1011486.s009.xlsx-S1A_DEGs_RA_1_2__vsWT_1_2_3-Inate_immunity
Genes (31): AGT, C3, CCL20, DDX60, DHX58, GBP2, GBP3, GBP7, ICAM1, IFI27, IFIT1, IFIT3, IRF7, ISG15, KLB, LRRK2, OAS3, PCSK9, PDGFRB, PIK3CG, PPARGC1A, PRNP, PTK6, RTP4, SH3BP1, THBS4, TRIM5, TSPAN9, XAF1, ZBTB16, ZCCHC3

Column: pgen.1011486.s009.xlsx-S1D_STRING_clusters-Unnamed_37
Genes (44): AGT, C3, CCL2, CCL20, CD276, CD44, DDX60, DHX58, FBLN1, GBP2, GBP3, GBP7, GJA1, HSPA1A, HSPA1B, ICAM1, IFI27, IFIT1, IFIT3, IL1RN, IL33, IRF7, ISG15, KLB, LRRK2, MSN, OAS3, PCSK9, PDGFRB, PIK3CG, PPARGC1A, PRNP, PTHLH, PTK6, RTP4, SH3BP1, SPP1, THBS4, TNFRSF11B, TRIM5, TSPAN9, XAF1, ZBTB16, ZCCHC3

Column: pgen.1011486.s010.xlsx-S2A_Core_table_Annotated-Unnamed_3
Genes (788): ABCD3, ABCE1, ABCF1, ABI1, ABI2, ABR, ACAA1, ACACA, ACAT1, ACBD3, ACLY, ACOT9, ACSL4, ACTA1, ACTG1, ACTN4, ADAR, ADD1, ADNP, ADRM1, AGFG1, AGO2, AGR2, AGRN, AHCTF1, AHCY, AHDC1, AIFM1, AKAP1, AKAP8, ALDOA, ALDOC, ALG2, ALG3, ALYREF, AMD1, ANLN, ANXA1, ANXA11, ANXA2, ANXA5, ANXA7, AP1B1, AP2B1, AP3D1, AP4E1, AQR, ARAP1, ARF1, ARF4, ARF6, ARFGEF2, ARL2, ARNT, ASAP2, ASCC1, ASCC3, ASF1A, ASH2L, ASPH, ASXL2, ATG4B, ATN1, ATXN2, AUP1, AURKA, AZGP1, BAG2, BAP1, BAZ1A, BAZ1B, BBX, BCAP31, BCL7A, BCL9, BCOR, BEND3, BICRA, BLM, BLMH, BPNT1, BRD7, BTAF1, BUB3, BUD13, C1QBP, CAND1, CAP1, CASP6, CASZ1, CBR1, CBX8, CCAR1, CCAR2, CCT6A, CCZ1B, CD2AP, CDC37, CDC42, CDC42BPB, CEBPZ, CERS2, CERS6, CFDP1, CHD4, CHD8, CHERP, CIC, CIP2A, CKAP2, CKAP4, CKAP5, CLCN7, CLIC1, CLINT1, CLPB, CLPX, CLU, CMTR1, CMTR2, CNDP2, CNN2, CNOT1, CNOT2, COG2, COG3, COG4, COG5, COG6, COMT, COPA, COPB1, CPSF7, CRIP2, CSDE1, CSE1L, CTBP1, CTR9, DBNL, DCTN1, DDB1, DDOST, DDX1, DDX17, DDX21, DDX24, DDX3X, DDX42, DDX46, DDX5, DGAT1, DHX15, DHX34, DHX38, DHX9, DIDO1, DIP2B, DIS3, DLG1, DMAP1, DNM2, DNMT1, DOCK7, DOP1A, DPY30, DSG2, ECM1, ECT2, EDC3, EDC4, EEF1B2, EEF1G, EEF2, EGFR, EHD1, EHD2, EHD4, EIF2D, EIF3A, EIF3E, EIF3G, EIF3J, EIF3L, EMC1, EMC4, EMSY, EP300, EP400, EPHA2, EPHB2, EPHB4, EPS15, EPS8, ERAP2, ERBB2, ERBIN, ERH, ERO1A, ERP29, ESYT1, ESYT2, EWSR1, EXOC2, EXOC6, EYA3, FANCI, FAS, FAT1, FBXW9, FEN1, FHL2, FIBP, FKBP4, FKBP8, FLNA, FLNB, FLNC, FLOT1, FLOT2, FOXK1, FOXK2, FOXP1, FRG1, FRYL, FUBP1, FUS, FXR1, FXR2, G3BP1, G6PD, GAK, GALE, GALK2, GANAB, GBF1, GCN1, GFPT1, GIPC1, GLRX3, GMDS, GNA11, GNA13, GNAI1, GNAI2, GNAI3, GOPC, GPRC5A, GPS2, GRWD1, GSPT2, GSTO1, GSTP1, H2AZ1, HACD3, HACL2, HBS1L, HCFC1, HDAC2, HDAC3, HELLS, HELZ, HLA-C, HM13, HMOX2, HNRNPC, HNRNPD, HNRNPF, HNRNPK, HNRNPL, HNRNPM, HNRNPR, HNRNPU, HSPA9, HSPB1, HUWE1, HYOU1, IDE, IFRD1, IGF2R, ILF2, ILF3, IMP4, ING3, INPPL1, INTS10, INTS8, IPO4, IPO7, ISG15, ITCH, ITGAM, ITPA, IWS1, JAK1, JUNB, KDM1B, KDM2B, KEAP1, KHSRP, KIAA1217, KIF14, KIF1C, KIF23, KIF4A, KIF5B, KLC2, KMT2C, KNL1, KPNB1, KTN1, LARP1, LARP4, LASP1, LBR, LDB1, LDHA, LDHB, LEMD3, LETM1, LIMA1, LIN54, LMAN1, LMF2, LMNA, LMNB1, LMO7, LPP, LRBA, LSR, LTV1, LUZP1, LXN, LYAR, MADD, MAML1, MAP4, MAP7, MARK2, MATR3, MAU2, MAVS, MBOAT7, MCCC1, MCM6, MCRS1, MCTP2, MDC1, MDN1, MECOM, MED1, MED10, MED12, MED16, MED17, MED20, MED23, MED24, MED25, MED26, MED8, MED9, MEPCE, MIB2, MINK1, MLEC, MLH1, MLLT6, MOB1B, MON2, MOV10, MPRIP, MRE11, MRM3, MSH3, MSMO1, MT-CYB, MTA2, MTCH1, MTDH, MYH10, MYH9, MYL6, MYO1C, MYO1E, MYOF, MYORG, NAA25, NAB1, NACC1, NAGA, NAT10, NBN, NCBP1, NCOA2, NCOA3, NCOR2, NDC1, NEDD8, NEK9, NELFB, NELFE, NEMP1, NFIB, NFIC, NFRKB, NIPA1, NIPBL, NMD3, NME1, NOL4L, NOL9, NOLC1, NONO, NOP2, NOP56, NOP58, NPC1, NPM1, NQO1, NR2F6, NRDC, NT5C3A, NUBP1, NUDC, NUDT5, NUFIP2, NUMA1, NUMB, NUP50, NUP54, NUSAP1, OGA, OGFR, OGT, ORC5, OSBP, OTUB1, OTUD4, OXA1L, P4HA1, P4HB, PABPC1, PABPC4, PAF1, PAGR1, PAK2, PARD3, PARG, PARK7, PARP1, PARP4, PATL1, PBRM1, PCBP1, PCBP2, PCCA, PCNA, PDIA3, PDIA4, PDIA5, PDIA6, PDPK1, PDS5A, PEX3, PGK1, PHB1, PHF3, PHGDH, PI4KA, PI4KB, PKP2, PKP4, PLCG1, PLD3, PLEC, PLIN3, PLOD1, PLOD3, PLS1, PML, PMPCB, PMS1, POF1B, POGZ, POLR2A, POLR2B, POP1, PPIA, PPIB, PPME1, PPP1CA, PPP1R12A, PPP1R13L, PPP2R1A, PPP4R1, PPP5C, PPP6R1, PPP6R3, PPT1, PRC1, PRDX1, PRDX2, PRDX3, PRDX4, PRDX5, PRDX6, PRKDC, PRMT1, PRPF19, PRR12, PRRC1, PSIP1, PSMD1, PSMD2, PSME1, PSME2, PTBP1, PTBP3, PTPRF, PTPRK, PUF60, PUM1, PUM2, PURA, PWP2, PXMP2, PYGB, PYGL, QPCTL, RAB10, RAB12, RAB13, RAB14, RAB18, RAB1A, RAB1B, RAB35, RAB5C, RAB7A, RABL3, RAC1, RACK1, RAI1, RALA, RALB, RALY, RAN, RAP2B, RAP2C, RBBP6, RBBP7, RBM10, RBM12, RBM14, RBM17, RBM25, RBM28, RBM33, RBM4, RBMX, RBP2, RBPJ, RCN1, RCN2, RCOR1, RCOR2, REEP4, RELCH, REPS1, RER1, RFC3, RFX1, RGPD8, RGS11, RHOC, RHOG, RHOT1, RIF1, RING1, RNF20, RNF40, ROCK2, RPAP3, RPF2, RPL14, RPN1, RPN2, RRAGC, RRAS2, RRBP1, RRM1, RRP12, RRP1B, RTCB, RTF1, RTN4, RUFY1, S100A6, SAFB, SAFB2, SART3, SBNO1, SCD, SCIN, SCN2A, SCRIB, SCYL1, SEC13, SEC63, SELENOO, SF3A1, SF3A3, SF3B1, SF3B2, SF3B3, SFPQ, SHC1, SIK2, SIK3, SIN3A, SIN3B, SLC30A5, SLC30A6, SLC30A7, SLK, SLTM, SMAD3, SMAP1, SMARCB1, SMC1A, SMC2, SMC3, SMC4, SMG7, SND1, SNRPD2, SNRPD3, SNX1, SNX14, SNX9, SON, SPAG1, SPAG9, SPCS2, SPCS3, SPNS1, SPTBN1, SQOR, SRP72, SRRM1, SRRM2, SRRT, SRSF1, SRSF3, SRSF6, SRSF7, STAT1, STAT3, STAU1, STIP1, STK3, STK4, STRAP, STT3A, STT3B, SUGP2, SULF2, SUN1, SUN2, SUPT5H, SURF4, SVIL, SYAP1, SYMPK, SYNC, SYNE1, SYNE2, SYNRG, SYTL2, SYTL4, TAB1, TAF15, TAF4, TAF5, TAF6, TAF9, TANC1, TAOK2, TBK1, TBL3, TCF20, TCF25, TECR, TES, TET2, TFG, TFRC, TIAL1, TIPRL, TJP2, TKT, TLN1, TMED1, TMED5, TMF1, TMOD3, TMX2, TMX3, TNIK, TNPO1, TOP1, TOP2B, TOP3A, TOX4, TP53, TPM3, TPPP, TPR, TPX2, TRAM1, TRAM2, TRAPPC14, TRIM24, TRIM28, TRIO, TRIP12, TRIP4, TRRAP, TSC2, TTC27, TTK, TXLNG, TXNIP, TXNL1, TXNRD1, U2SURP, UBA1, UBAP2, UBQLN2, UBR4, UBR5, UBTF, UBXN4, UCHL5, UCKL1, UGDH, UHRF1, UPF1, USO1, UTRN, VAPA, VAPB, VASP, VCL, VDAC2, VDAC3, VMP1, VPS29, VPS35, VPS41, VPS72, VWA8, WAPL, WASF2, WDR1, WDR11, WDR33, WDR5, WDR70, WDR83, WNK1, WWP2, XAB2, XIAP, XPO1, XRCC6, XRN2, YIPF4, YIPF5, YLPM1, ZFP91, ZFR, ZHX1, ZMIZ1, ZMIZ2, ZMYM4, ZNRD2, ZYX

Column: pgen.1011486.s010.xlsx-S2A_Core_table_Annotated-Unnamed_22; pgen.1011486.s010.xlsx-S2A_Core_table_Annotated-Unnamed_29
Genes (1304): AARS1, AARSD1, ABCC1, ABCD3, ABCE1, ABCF1, ABHD12, ABI1, ABI2, ABLIM1, ABR, ACAA2, ACACA, ACADVL, ACAT1, ACBD3, ACIN1, ACLY, ACOT9, ACSL4, ACTA1, ACTA2, ACTG1, ACTL6A, ACTR3, ACTR5, ADAR, ADD1, ADNP, ADRM1, AFDN, AFG2A, AFG3L2, AGFG1, AGO2, AGPAT2, AGR2, AGRN, AHCTF1, AHCY, AHDC1, AHNAK, AHNAK2, AIFM1, AKAP1, AKAP13, AKAP8, AKR7A2, ALDOA, ALDOC, ALG2, ALG3, ALKBH2, ALYREF, AMDHD2, ANLN, ANP32B, ANXA1, ANXA11, ANXA2, ANXA5, ANXA7, AP1B1, AP2B1, AP3D1, AP4E1, AQR, ARAP1, ARF1, ARF4, ARF6, ARFGAP1, ARFGEF2, ARHGAP1, ARHGAP21, ARID1A, ARID1B, ARL2, ARNT, ARVCF, ASAP2, ASCC1, ASCC3, ASF1A, ASH2L, ASPH, ASXL2, ATG4B, ATIC, ATL3, ATN1, ATP1A1, ATP2A2, ATP2B1, ATP5F1A, ATP5F1B, ATP6V1A, ATP6V1H, ATXN2, ATXN2L, AUP1, AURKA, AZGP1, BABAM2, BAG2, BAIAP2, BAIAP2L1, BAP1, BAZ1A, BAZ1B, BBX, BCAP31, BCL7A, BCL9, BCOR, BEND3, BICRA, BLM, BLMH, BOD1L1, BPNT1, BRD7, BRIX1, BUB3, BUD13, C1QBP, CABIN1, CAD, CAMSAP3, CAND1, CANX, CAP1, CAPRIN1, CAPZA1, CAPZA2, CASK, CASP6, CASZ1, CAT, CBR1, CBX8, CCAR1, CCAR2, CCDC47, CCT2, CCT3, CCT4, CCT5, CCT6A, CCT7, CCT8, CCZ1B, CD2AP, CDC37, CDC42, CDC42BPB, CDK11B, CDKAL1, CEBPZ, CEP170, CEP350, CERS2, CERS6, CFDP1, CFL1, CHAMP1, CHD4, CHD8, CHERP, CHORDC1, CHTF18, CIAPIN1, CIC, CIP2A, CIT, CKAP2, CKAP4, CKAP5, CLASP1, CLCN7, CLIC1, CLINT1, CLPB, CLPX, CLTC, CLUH, CMAS, CMTR1, CMTR2, CNDP2, CNN2, CNOT1, CNOT12, CNP, COG2, COG3, COG4, COG5, COG6, COL1A1, COMT, COPA, COPB1, CORO1B, CORO1C, CPD, CPOX, CPSF7, CREBBP, CRIP2, CSDE1, CSE1L, CSNK1A1, CSNK1G3, CSTB, CTBP1, CTNNA1, CTNNB1, CTNNBL1, CTNND1, CTPS1, CTR9, CTTN, CYC1, CYFIP1, CYP2S1, CYP51A1, DBNL, DCTN1, DDB1, DDOST, DDX1, DDX17, DDX19B, DDX21, DDX24, DDX3X, DDX42, DDX46, DDX5, DEPDC7, DGAT1, DHX15, DHX34, DHX38, DHX9, DIAPH1, DIAPH2, DIAPH3, DIDO1, DIP2B, DIS3, DMAP1, DNAJA1, DNAJA2, DNAJB11, DNAJC10, DNAJC13, DNM1, DNM2, DNM3, DNMT1, DNTTIP1, DNTTIP2, DOCK7, DOP1A, DOP1B, DPF2, DPY30, DSG2, DST, DSTN, DYNC1H1, DYNC1LI1, DYNC1LI2, DYNLL1, ECHS1, ECM1, ECT2, EDC3, EDC4, EEF1B2, EEF1G, EEF2, EGFR, EHD1, EHD2, EHD4, EIF2AK2, EIF2D, EIF2S1, EIF2S2, EIF2S3, EIF3A, EIF3CL, EIF3E, EIF3G, EIF3J, EIF3L, EIF4A1, EIF4A3, EIF4B, EIF4G1, EIF4G2, EIF4H, EIF5, EIF5A, EIF5B, EIF6, EMC1, EMC4, EMSY, ENO1, EP300, EP400, EPHA2, EPHB2, EPHB4, EPRS1, EPS15, EPS15L1, EPS8, EPS8L2, ERAP2, ERBB2, ERBIN, ERCC6L, ERGIC1, ERGIC2, ERGIC3, ERH, ERLIN1, ERO1A, ERP29, ESYT1, ESYT2, ETF1, EWSR1, EXOC2, EXOC6, EYA3, EZR, FAM120A, FANCI, FASN, FAT1, FBXL12, FBXW9, FEN1, FHIP1B, FHL2, FIBP, FKBP4, FKBP8, FLNA, FLNB, FLNC, FLOT1, FLOT2, FNDC3B, FOXK1, FOXK2, FOXP1, FRG1, FRYL, FTSJ3, FUBP1, FUS, FXR1, FXR2, G3BP1, G6PD, GAK, GALE, GALK2, GANAB, GAPDH, GAPVD1, GARS1, GART, GATAD2A, GATAD2B, GBF1, GCLM, GCN1, GEMIN5, GFPT1, GIPC1, GLG1, GLRX3, GMDS, GMPS, GNA11, GNA13, GNAI1, GNAI2, GNAI3, GNB2, GOLGA2, GOLGB1, GOPC, GPATCH1, GPRC5A, GPS1, GPS2, GRAMD1B, GRWD1, GSN, GSPT1, GSPT2, GSTO1, GSTP1, GTF2H4, GTF3C1, GTF3C4, GTPBP4, H1-4, H2AC4, H2AZ1, H2BC12, H3C1, H4C1, HACD3, HACL2, HBA1, HBS1L, HCFC1, HDAC2, HDAC3, HDLBP, HEATR1, HEATR5B, HELLS, HELZ, HLA-C, HLCS, HM13, HNRNPA0, HNRNPA1, HNRNPA2B1, HNRNPA3, HNRNPC, HNRNPD, HNRNPDL, HNRNPF, HNRNPH1, HNRNPH3, HNRNPK, HNRNPL, HNRNPM, HNRNPR, HNRNPU, HNRNPUL1, HNRNPUL2, HP1BP3, HSP90AA1, HSP90AB1, HSP90B1, HSPA1A, HSPA2, HSPA4, HSPA5, HSPA8, HSPA9, HSPB1, HSPD1, HSPH1, HTATSF1, HUWE1, HYOU1, IARS1, IARS2, IDE, IFNGR1, IFRD1, IGF2R, IK, ILF2, ILF3, IMP4, IMPDH2, INCENP, ING3, INPP5K, INPPL1, INTS1, INTS10, INTS4, INTS8, IPO4, IPO7, IQGAP1, IQGAP3, ISG15, ITCH, ITGB4, ITPA, ITPRID2, IWS1, JAK1, JUNB, KDM1B, KDM2B, KEAP1, KHDRBS1, KHSRP, KIAA1217, KIDINS220, KIF14, KIF1C, KIF23, KIF4A, KIF5B, KLC2, KMT2C, KNL1, KPNA1, KPNA2, KPNA3, KPNA6, KPNB1, KRT18, KTN1, LARP1, LARP4, LARP4B, LASP1, LBR, LDB1, LDHA, LDHB, LEMD3, LETM1, LIG1, LIMA1, LIN54, LLGL2, LMAN1, LMBR1L, LMF2, LMNA, LMNB1, LMO7, LNPEP, LPCAT1, LPCAT2, LPP, LRBA, LRPPRC, LRRC59, LRRFIP1, LSM14A, LSR, LTV1, LUC7L2, LUZP1, LXN, LYAR, LYPLA2, MACROH2A1, MAD1L1, MADD, MAGED2, MAML1, MAP3K7, MAP4, MAP7, MAPRE2, MARK2, MAT2A, MATR3, MAU2, MAVS, MBLAC2, MBOAT7, MCCC1, MCM6, MCRS1, MCTP2, MDN1, MECOM, MED1, MED10, MED12, MED16, MED17, MED20, MED23, MED24, MED25, MED26, MED8, MED9, MEPCE, METAP1, MGA, MIB2, MIDEAS, MINK1, MKI67, MLEC, MLH1, MLLT6, MOB1B, MON2, MOV10, MPRIP, MRE11, MRM3, MRPS18B, MRPS21, MSH3, MSMO1, MSN, MTA2, MTCH1, MTDH, MTFMT, MTHFD1, MYBBP1A, MYH10, MYH9, MYL6, MYO18A, MYO1C, MYO1E, MYOF, MYORG, NAA25, NAB1, NACC1, NAP1L1, NARS1, NAT10, NBN, NCAPD2, NCAPH, NCBP1, NCOA2, NCOA3, NCOR2, NDC1, NDUFA6, NDUFA9, NDUFAF6, NEDD8, NEK9, NELFB, NELFE, NEMP1, NFIB, NFIC, NFRKB, NHSL3, NIBAN2, NIFK, NIPA1, NIPBL, NMD3, NME1, NOL4L, NOL9, NOLC1, NONO, NOP2, NOP56, NOP58, NOTCH2, NPC1, NPM1, NQO1, NR2F6, NRDC, NUBP1, NUDC, NUDT5, NUFIP2, NUMA1, NUMB, NUP107, NUP133, NUP153, NUP160, NUP188, NUP205, NUP50, NUP54, NUSAP1, OGA, OGFR, OGT, ORC5, OSBP, OTUB1, OTUD4, OTULINL, OXA1L, P4HA1, P4HB, PABPC1, PABPC4, PAF1, PAGR1, PAICS, PAK2, PAM, PARD3, PARG, PARK7, PARP1, PARP4, PATL1, PBRM1, PC, PCBP1, PCBP2, PCCA, PCNA, PDCD6IP, PDIA3, PDIA4, PDIA5, PDIA6, PDLIM1, PDLIM4, PDLIM5, PDLIM7, PDPK1, PDS5A, PDXDC1, PEX3, PFAS, PFKL, PFKP, PFN2, PGD, PGK1, PHB1, PHF3, PHGDH, PHKA2, PI4KA, PI4KB, PICALM, PKM, PKP2, PKP4, PLCG1, PLD3, PLEC, PLEKHA5, PLIN3, PLOD1, PLOD3, PLS3, PLSCR1, PLXNB2, PM20D2, PML, PMPCB, PMS1, PNN, PNP, POF1B, POGZ, POLA1, POLD1, POLR2A, POLR2B, POLRMT, POM121, POM121C, POP1, POU2F2, PPA1, PPAT, PPFIA1, PPIA, PPIB, PPME1, PPP1CA, PPP1R10, PPP1R12A, PPP1R13L, PPP2CA, PPP2R1A, PPP2R5D, PPP3CA, PPP4R1, PPP5C, PPP6C, PPP6R1, PPP6R3, PPT1, PRC1, PRDX1, PRDX2, PRDX3, PRDX4, PRDX5, PRDX6, PRKAA1, PRKACB, PRKDC, PRMT1, PRMT2IP, PROSER1, PRPF19, PRPF40A, PRPF6, PRPF8, PRR12, PRRC1, PRRC2A, PRRC2B, PRRC2C, PSEN1, PSIP1, PSMB5, PSMC1, PSMC2, PSMC4, PSMC5, PSMC6, PSMD1, PSMD12, PSMD2, PSME1, PSME2, PTBP1, PTBP3, PTDSS1, PTGES3, PTPN1, PTPN11, PTPN23, PTPRF, PTPRK, PUF60, PUM1, PUM2, PURA, PUS1, PWP2, PXMP2, PYGB, PYGL, QPCTL, QRICH1, RAB10, RAB11B, RAB12, RAB13, RAB14, RAB18, RAB1A, RAB1B, RAB35, RAB3GAP1, RAB5C, RAB7A, RABGAP1, RABL3, RAC1, RACK1, RAI1, RALA, RALB, RALY, RAN, RANBP2, RANGAP1, RAP2B, RAP2C, RARS1, RAVER2, RBBP6, RBBP7, RBFOX2, RBM10, RBM12, RBM14, RBM17, RBM25, RBM28, RBM33, RBM4, RBPJ, RCN1, RCN2, RCOR1, RCOR2, REEP4, RELA, RELCH, REPIN1, REPS1, RER1, RFC3, RFX1, RGPD8, RHOC, RHOG, RHOT1, RICTOR, RIF1, RING1, RNF20, RNF40, RNH1, ROCK2, RPA1, RPAP3, RPF2, RPL10, RPL11, RPL13, RPL13A, RPL14, RPL15, RPL17, RPL18, RPL18A, RPL19, RPL21, RPL22, RPL23, RPL23A, RPL24, RPL27A, RPL28, RPL29, RPL3, RPL31, RPL32, RPL34, RPL35, RPL4, RPL5, RPL6, RPL7, RPL7A, RPL8, RPLP0, RPN1, RPN2, RPRD1B, RPS10, RPS11, RPS12, RPS14, RPS16, RPS2, RPS23, RPS26, RPS27A, RPS3, RPS3A, RPS4X, RPS6, RPS6KA3, RPS7, RPS8, RPS9, RPSA, RRAGC, RRAS2, RRBP1, RRM1, RRM2, RRP12, RRP1B, RSL1D1, RTCB, RTF1, RTN4, RUFY1, RUVBL1, S100A10, S100A6, SAFB, SAFB2, SAMHD1, SART1, SART3, SBNO1, SCAF11, SCAMP3, SCAMP4, SCD, SCIN, SCRIB, SCYL1, SDCBP, SEC13, SEC16A, SEC22B, SEC23B, SEC23IP, SEC24B, SEC24C, SEC31A, SEC61A1, SEC63, SEH1L, SELENOO, SEPTIN2, SEPTIN9, SERBP1, SERPINB12, SERPINB8, SERPINH1, SF1, SF3A1, SF3A3, SF3B1, SF3B2, SF3B3, SFPQ, SH3KBP1, SHC1, SHTN1, SIK2, SIK3, SIN3A, SIN3B, SLC12A2, SLC16A1, SLC16A3, SLC1A5, SLC25A3, SLC27A3, SLC27A4, SLC2A1, SLC30A5, SLC30A6, SLC30A7, SLC35A2, SLC35A3, SLC38A2, SLC39A11, SLC39A14, SLC3A2, SLC4A1AP, SLC4A2, SLC67A1, SLC7A5, SLK, SLTM, SMAD3, SMAP1, SMARCA4, SMARCA5, SMARCB1, SMARCC1, SMARCC2, SMARCD1, SMARCD2, SMARCE1, SMC1A, SMC2, SMC3, SMC4, SMG7, SMN1, SND1, SNRNP200, SNRPD2, SNRPD3, SNX1, SNX14, SNX9, SON, SPAG9, SPATA2, SPCS2, SPCS3, SPNS1, SPTAN1, SPTBN1, SPTLC2, SQOR, SQSTM1, SRP72, SRRM1, SRRM2, SRRT, SRSF1, SRSF3, SRSF6, SRSF7, SSB, STAT1, STAT3, STAU1, STIP1, STK3, STK38L, STK4, STRAP, STT3A, STT3B, STXBP3, SUCLG1, SUGP2, SUGT1, SULF2, SUN1, SUN2, SUPT16H, SUPT20H, SUPT5H, SURF4, SVIL, SYAP1, SYMPK, SYNE1, SYNE2, SYNRG, SYTL2, SYTL4, TAB1, TADA2B, TAF15, TAF4, TAF5, TAF6, TAF9, TAGLN2, TANC1, TANGO6, TAOK2, TARDBP, TARS1, TBC1D15, TBC1D17, TBC1D9B, TBK1, TBL1XR1, TBL3, TCF20, TCF25, TCF7L2, TCP1, TECR, TES, TET2, TEX264, TFG, TFRC, TGFBR2, THRAP3, TIAL1, TIPRL, TJP1, TJP2, TK1, TKT, TLN1, TMED1, TMED10, TMED5, TMEM128, TMEM165, TMEM41B, TMEM63A, TMF1, TMOD3, TMPO, TMX2, TMX3, TNIK, TNPO1, TNRC18, TNS3, TOLLIP, TOP1, TOP2B, TOP3A, TOX4, TP53, TP53BP1, TPI1, TPM3, TPPP, TPR, TPX2, TRAM1, TRAM2, TRAPPC10, TRIM24, TRIM25, TRIM27, TRIM28, TRIO, TRIP11, TRIP12, TRIP13, TRIP4, TRRAP, TSC2, TSG101, TSLIG3A, TSLIG3B, TTC27, TTK, TUBA1B, TUBB, TUBB1, TUBB2A, TUBB3, TUBB4B, TXLNG, TXN, TXNIP, TXNL1, TXNRD1, U2SURP, UBA1, UBAP2, UBAP2L, UBLCP1, UBR4, UBR5, UBTF, UBXN4, UCHL5, UCKL1, UGDH, UGGT1, UHRF1, UNC13B, UPF1, USO1, USP10, USP14, USP22, USP34, USP4, USP5, USP54, USP7, UTP14A, VAPA, VAPB, VARS1, VASP, VCL, VCP, VDAC2, VDAC3, VIM, VMP1, VPS29, VPS35, VPS41, VPS72, VTN, VWA8, WAPL, WASF2, WDR1, WDR11, WDR33, WDR5, WDR70, WDR83, WNK1, WRNIP1, WWP2, XAB2, XIAP, XPO1, XRCC6, XRN2, YBX1, YES1, YIPF4, YIPF5, YLPM1, YWHAB, YWHAE, YWHAG, YWHAH, YWHAQ, YWHAZ, ZBTB21, ZC3H18, ZC3HAV1, ZFP91, ZFR, ZFYVE16, ZHX1, ZMIZ1, ZMIZ2, ZMYM4, ZMYND8, ZNF148, ZNF207, ZNF326, ZNF609, ZNF687, ZNRD2, ZYX

Column: pgen.1011486.s010.xlsx-String_kmeans_clusters-protein_name
Genes (311): ACIN1, ACOT9, ACTR5, ADNP, AFG2A, AGFG1, AGPAT2, AHNAK2, AIFM1, AKAP1, AKR7A2, ALG2, ALG3, ALKBH2, AMDHD2, AP4E1, AQR, ARFGAP1, ARID1B, ARNT, ASAP2, ASCC1, ASF1A, ASH2L, ASXL2, ATG4B, ATN1, ATP5F1B, ATP6V1A, ATP6V1H, ATXN2L, BABAM2, BAP1, BBX, BCL9, BCOR, BEND3, BICRA, BRD7, BUD13, CAMSAP3, CASZ1, CBX8, CCZ1B, CDC42BPB, CDKAL1, CEP170, CEP350, CERS6, CFDP1, CIC, CIP2A, CKAP2, CLASP1, CLPB, COG2, COG4, CTBP1, CTR9, CTTN, CYC1, DDX42, DDX46, DGAT1, DHX34, DIS3, DNAJC13, DNM1, DNM3, DNTTIP2, DOP1A, DOP1B, DYNC1LI1, ECT2, EDC3, EDC4, EIF2D, EIF4B, EIF4G2, EP300, EPS8L2, ERCC6L, ERH, EXOC2, EXOC6, FBXW9, FLNA, FOXK2, FOXP1, FUBP1, FXR2, GALE, GATAD2A, GATAD2B, GCLM, GMDS, GOLGA2, GOPC, GPATCH1, GPS1, GPS2, GRAMD1B, GRWD1, GSN, GSPT1, GTF2H4, HACL2, HCFC1, HDAC2, HDAC3, HELZ, HSPA2, HTATSF1, IDE, IFRD1, ILF2, IMP4, ING3, INPP5K, INTS10, INTS4, INTS8, JUNB, KDM1B, KHSRP, KIF1C, LDB1, LETM1, LIN54, LMBR1L, LPCAT1, LSM14A, MAD1L1, MADD, MAML1, MAP3K7, MAP7, MBLAC2, MCTP2, MECOM, MED1, MED10, MED12, MED17, MED20, MED25, MED26, MED8, MED9, MGA, MIB2, MIDEAS, MINK1, MLLT6, MOV10, MRM3, MRPS21, MTFMT, MYOF, NAB1, NCOA2, NCOA3, NCOR2, NDUFA6, NDUFAF6, NELFB, NELFE, NMD3, NOL4L, NOTCH2, NR2F6, NUP50, NUSAP1, ORC5, OXA1L, PABPC4, PAGR1, PARG, PARP4, PBRM1, PDLIM1, PDXDC1, PEX3, PHF3, PI4KB, PKP4, PNP, POM121C, POU2F2, PPT1, PRKACB, PRMT2IP, PROSER1, PRRC1, PSMC4, PUF60, PUM1, PUM2, PWP2, PXMP2, QRICH1, RAB3GAP1, RABL3, RAC1, RBFOX2, RBM10, RBM12, RBM17, RBM28, RBPJ, RCN1, RCOR2, REPIN1, REPS1, RFC3, RFX1, RGPD8, RING1, RPAP3, RRP12, RTF1, SAFB2, SART1, SART3, SCAMP4, SCIN, SEC23B, SEC24B, SEH1L, SELENOO, SERPINB12, SERPINB8, SF3A1, SH3KBP1, SHC1, SIK2, SIK3, SIN3A, SIN3B, SLC2A1, SLC35A3, SLC39A11, SLC39A14, SLC3A2, SMAD3, SMARCD1, SMC4, SMG7, SNX14, SNX9, SPATA2, SPNS1, SQOR, SRSF6, STAT1, STK4, SUN2, SUPT20H, SUPT5H, SYAP1, SYMPK, SYNE1, SYNRG, SYTL4, TAF4, TANGO6, TAOK2, TBC1D9B, TET2, TGFBR2, TJP1, TJP2, TMEM128, TMEM41B, TMF1, TNRC18, TOLLIP, TOP3A, TOX4, TP53BP1, TPPP, TRAM2, TRAPPC10, TRIM24, TRIO, TRIP11, TSC2, TTC27, TUBB2A, TXNIP, U2SURP, UNC13B, USP10, USP22, VMP1, VPS41, WDR5, WDR70, WWP2, XIAP, YWHAH, ZBTB21, ZC3H18, ZFP91, ZHX1, ZMIZ1, ZMYM4, ZNF148, ZNF326, ZNF609, ZYX

Column: pgen.1011486.s010.xlsx-Cluster_comparison-Unnamed_2
Genes (263): ACIN1, ACOT9, ACTR5, ADNP, AFG2A, AGFG1, AHNAK2, AKAP1, AKR7A2, ALG2, ALKBH2, AMDHD2, AP4E1, AQR, ARFGAP1, ARID1B, ARNT, ASAP2, ASCC1, ASH2L, ASXL2, ATG4B, ATN1, ATP6V1A, ATP6V1H, ATXN2L, BAP1, BBX, BCL9, BCOR, BEND3, BRD7, BUD13, CAMSAP3, CASZ1, CCZ1B, CDC42BPB, CEP170, CEP350, CERS6, CFDP1, CIC, CKAP2, CLASP1, CLPB, COG2, COG4, CTBP1, CTR9, CTTN, CYC1, DDX42, DDX46, DGAT1, DIS3, DNAJC13, DNM1, DNM3, DNTTIP2, DYNC1LI1, ECT2, EDC3, EDC4, EIF2D, EIF4B, EIF4G2, EP300, EPS8L2, ERCC6L, ERH, EXOC2, EXOC6, FBXW9, FLNA, FOXK2, FUBP1, FXR2, GATAD2A, GATAD2B, GCLM, GOLGA2, GOPC, GPATCH1, GPS1, GPS2, GRAMD1B, GRWD1, GSPT1, GTF2H4, HACL2, HCFC1, HDAC2, HDAC3, HELZ, HSPA2, HTATSF1, ILF2, IMP4, ING3, INPP5K, INTS10, INTS4, INTS8, JUNB, KDM1B, KHSRP, KIF1C, LDB1, LETM1, LIN54, LMBR1L, LPCAT1, LSM14A, MADD, MAML1, MAP3K7, MAP7, MBLAC2, MCTP2, MECOM, MED1, MED10, MED17, MED20, MED25, MED26, MED8, MGA, MIB2, MINK1, MLLT6, MOV10, MTFMT, MYOF, NAB1, NCOA2, NCOA3, NCOR2, NDUFAF6, NELFB, NELFE, NMD3, NOL4L, NOTCH2, NUP50, NUSAP1, ORC5, OXA1L, PABPC4, PARG, PDLIM1, PDXDC1, PHF3, PI4KB, PKP4, POM121C, POU2F2, PPT1, PRKACB, PRMT2IP, PROSER1, PRRC1, PSMC4, PUF60, PUM1, PUM2, PWP2, QRICH1, RAB3GAP1, RABL3, RAC1, RBFOX2, RBM10, RBM12, RBM17, RBPJ, RCN1, RCOR2, REPIN1, REPS1, RFC3, RGPD8, RING1, RPAP3, RTF1, SAFB2, SART1, SART3, SCAMP4, SCIN, SEC23B, SEC24B, SEH1L, SERPINB12, SF3A1, SH3KBP1, SHC1, SIK2, SIK3, SIN3A, SIN3B, SLC2A1, SLC35A3, SLC39A11, SMAD3, SMARCD1, SMC4, SNX14, SNX9, SPATA2, SPNS1, SRSF6, STAT1, STK4, SUN2, SUPT20H, SUPT5H, SYAP1, SYMPK, SYNE1, SYNRG, SYTL4, TAF4, TAOK2, TBC1D9B, TET2, TGFBR2, TJP1, TJP2, TMEM128, TMEM41B, TMF1, TNRC18, TOP3A, TOX4, TP53BP1, TRAPPC10, TRIM24, TRIO, TRIP11, TSC2, TTC27, TUBB2A, U2SURP, UNC13B, USP10, USP22, VMP1, VPS41, WDR5, WDR70, WWP2, XIAP, ZBTB21, ZC3H18, ZFP91, ZHX1, ZMIZ1, ZMYM4, ZNF148, ZNF326, ZNF609, ZYX
